Paper: PMC12211966
Source: Rummagene, which extracts columns of genes from supplementary tables. Genes are given as human symbols even where the study used another organism, and not in the table's order.

Column: 12959_2025_731_MOESM6_ESM.xlsx-Sheet1-Drug_Targets
Genes (8): ANXA1, MPL, MS4A1, NOS2, NR0B1, NR1I2, NR3C1, PLG
